Source: Rummagene, which extracts columns of genes from supplementary tables. Genes are given as human symbols even where the study used another organism, and not in the table's order.

Genes (8): TLR3, IFNA1, IFNB1, CCL5, CXCL11, IL15, CXCL10, OAS2
Column: 12026_2014_Article_8617.nxml--Symbol
Caption: genes, including cytokines, chemokines and RLRs, were up-regulated 24 h after VSV (MOI = **1**)  Anti-viral responsive gene analysis of human mast cells upon virus infection using quantitative PCR arrayCCL5CXCL10CXCL11DDX58 (RIG-I)IFIH1 (MDA5)IFNA1IFNB1IL15OAS2TLR3

Paper: PMC4336646
